Paper: PMC8101624
Gene lists read by software from the paper's tables and supplementary files (Rummagene). Names were converted to human gene symbols, whatever the organism studied; row order is not kept.

Column: JBM4-5-e10481.nxml--Gene
Caption: inherited osteoporosis risk, we used two alternate methods to evaluate their associated genes (Fig. **1**)  Fourteen Prioritized Candidates for Transcription‐Regulatory BMD‐Causal Variants (Tier‐1 SNPs) in Five Bone‐Related GenesTCF3NR2F6BPTFHMGA1YY1SATB1, ZBTB20RUNX2/1, CBFBNFIC
Genes (5): BICC1 DAAM2 LGR4 NPR3 HMGA2

Column: JBM4-5-e10481.nxml--Unnamed_8
Genes (6): TCF3 NFIC HMGA1 NR2F6 BPTF YY1
